Gene lists read by software from the paper's tables and supplementary files (Rummagene). Names were converted to human gene symbols, whatever the organism studied; row order is not kept.

Genes (15): ASPRV1, CAP2, CD55, CXCR2, DNAJB6, ELOVL5, FOSL1, GABBR1, MLNR, PLCD1, SEC14L1, SLC38A10, SYTL3, TIMP2, UNC93B1
Column: KEPI_18_2211361.nxml--Unnamed_1
Caption: in association with both vitamin C and E and annotated to 18 unique genes (**Table 2**)  EWAS meta-analysis results for CpG sites at which DNA hypomethylation was associated with both vitamin C and vitamin E intake at FDR ≤ 0.05 after adjusting for age, sex, BMI, caloric intake, blood cell type proportion, smoking status, alcohol consumption, technical covariates, physical activity, and dietGene SymbolASPRV1PLCD1MEG3ELOVL5DNAJB6UNC93B1SEC14L1SYTL3GABBR1CXCR2MLNRFOSL1TIMP2CAP2CD55DOCK2;FAM196BSLC38A10

Paper: PMC10228397
